Paper: PMC8892784
Source: Rummagene, which extracts columns of genes from supplementary tables. Genes are given as human symbols even where the study used another organism, and not in the table's order.

Column: 12915_2022_Article_1256.nxml--Transcription_factors
Caption: 808 and 67 genes that were significantly increased and decreased in WRF rats, respectively [3**1**]  Transcription factors whose motif are enriched in genes up-regulated in WRF and their involvement in cardiovascular diseasesETS familyELK1, ELK4ETS1ETV1Determine fast conduction physiology in the heartERGNRF familyNRF1SP/KLF familyKLF3KLF6IRF familyIRF8
Genes (7): ERG, ETS1, ETV1, IRF8, KLF3, KLF6, NRF1
